Paper: PMC8720468
Gene lists read by software from the paper's tables and supplementary files (Rummagene). Names were converted to human gene symbols, whatever the organism studied; row order is not kept.

Column: v1.xml-Table_1-Marker
Genes (19): THBD IL17A CD34 CD14 KLRB1 PTPRC FCGR3B ZBTB16 MR1 IL3RA CD19 CD209 CD8A IL22 NCAM1 CD4 CD27 CD80 CD163
